Paper: PMC10847630
Source: Rummagene, which extracts columns of genes from supplementary tables. Genes are given as human symbols even where the study used another organism, and not in the table's order.

Column: mjad039_supplemental_file.pdf-0-Unnamed_1
Genes (7): CCL26, KRT6B, NFASC, SLC2A9, UGT1A10, UGT1A6, ZNF704
